Source: Rummagene, which extracts columns of genes from supplementary tables. Genes are given as human symbols even where the study used another organism, and not in the table's order.

Genes (22): PMAIP1 MSRA SCLY ILKAP PLSCR1 FOXP1 ATXN1 CXCL12 OAS3 ITPR1 VCAN BMPR1A OAS2 ADA SRC GBP1 FARP1 OASL OAS1 APOE BST2 STAT1
Column: pgen.1002972.s013.xls-Sheet1-Gene
Caption: combinations of 2 forward and 2 reverse primers were tested in the QPCR protocol. **Table S8**  Primers used for QPCR of selected cDNA targets.(XLS)  Click here for additional data file

Paper: PMC3459987
